Source: Rummagene, which extracts columns of genes from supplementary tables. Genes are given as human symbols even where the study used another organism, and not in the table's order.

Genes (16): BGLAP, CD63, GAPDH, GCA, PECAM1, RUNX2, SIRT1, SIRT2, SIRT3, SIRT4, SIRT5, SIRT6, SIRT7, SPP1, TCEAL1, VEGFA
Column: mmc1.docx-1-Target

Paper: PMC13815588
